Source: Rummagene, which extracts columns of genes from supplementary tables. Genes are given as human symbols even where the study used another organism, and not in the table's order.

Genes (30): PHGDH, ZGRF1, SAP30, LMNB2, LRR1, NRM, PAQR4, GGH, DDIAS, ATAD2, ARHGAP11B, FAM111B, CIP2A, LMNB1, RIBC2, TCF19, UBR7, SLFN13, PASK, FAM111A, FIRRM, WDR76, ARHGAP11A, ZNF367, NEMP1, TMPO, PRR11, IQGAP3, TCOF1, DEK
Column: JCB_202009147_TableS5.xlsx-crRNA_sequences-Target_gene
Caption: 5′-ATG​AGC​AGG​AAG​GCT​CGG​AC-3′, CM-016820-03: 5′-ATA​TCT​GTC​TAA​GTA​AGG​TA-3′, CM-016820-04: 5′-GAT​GAA​GCT​ACA​CTG​TGA​GG-3′, and other gene candidates in targeted CRISPR screen (see **Table S5**)  provides sequences of crRNAs and siRNAs used in this study  Click here for additional data file

Genes (5): E2F6, E2F8, GINS1, CDKN1A, E2F7
Column: JCB_202009147_TableS5.xlsx-siRNA_sequences-Target_gene

Genes (455): ZWINT, CKS2, PARP2, FANCI, POLA2, MGME1, SACK1D, EME1, CSPG5, CENPL, FIGNL1, CSRP2, MBOAT1, TMEM106C, WDHD1, SKA3, BCL2L12, SLC1A4, CCNE1, EFCAB11, ATAD5, ARHGAP11B, TOP2A, TK1, BRIP1, CENPH, CHAF1A, NCAPH2, DYNC2I2, SPC25, DEK, GEN1, TMEM97, CCP110, CDKN3, DSCC1, ANP32E, RUMY4, RRM2, SERTAD4, NEMP1, WDR76, CENPA, PASK, CEP72, CENPO, EZH2, RPS6KA5, BRCA2, CDKN2C, LYPD6, LRRC45, GINS3, TELO2, KIF20B, LIN9, DEPDC1B, CDCA2, H2AX, TMEM107, GMNN, DBF4, PRIM2, LIN54, EMP2, AUNIP, TEDC2, CCSAP, POLE, RGMA, NCAPD3, KIF22, MASTL, TAF5, JPH1, BLM, LIN52, RAD54L, MTBP, BTG3, CHEK1, XRCC2, VRK1, NMU, FN3KRP, E2F7, LMNB1, TCOF1, MCM10, MIS18A, SHCBP1, OIP5, E2F8, PSIP1, MXD3, CKS1B, RPP25, FANCG, DHTKD1, KIF2C, GPRIN1, PARPBP, MCM5, KIF15, STMN1, SMCO4, TIMELESS, RAD21, CDC20, KNTC1, CLSPN, SAP30, CIT, TRIP13, MCM2, RAD51AP1, SVIP, MSH2, SCARA3, KIF14, CCNB2, TBC1D31, PRELID2, ZNF724, DNMT3B, NCAPG, ZGRF1, RPA3, NASP, NUP210, MCM3, HMGB2, CCDC77, RPA2, RMI1, MAD2L1, FST, SUV39H1, KIF4A, SCML2, FZR1, TRIM59, RNASEH2A, EVI2B, NRGN, PKMYT1, ASF1B, RAD54B, BUB1B, CABLES2, FANCC, TYMS, CENPE, FEN1, ZWILCH, HAUS5, MNS1, BORA, SH3BP1, EPOR, NDC80, UBE2S, ANLN, WDR62, MCM7, UHRF1, PTTG1, AURKA, WEE1, TONSL, MIS18BP1, HYLS1, FAM111A, CDK1, TPX2, UNG, PRR11, DIAPH3, SPC24, KHK, CENPP, POLQ, RTKN2, HMGN2, CCNB1, NCAPD2, CDC25B, CENPK, DNA2, KNL1, RRM1, HMMR, CCNA2, STARD8, H1-10, RBL1, RFC4, MKI67, POLA1, DCLRE1B, CEP85, ATAD2, DNAJC9, BUB1, H2AZ1, DLGAP5, VASH2, FBF1, IQGAP3, STIL, E2F2, PIMREG, ERCC6L, DPYSL3, CDKN2D, ARL6IP1, SPAG5, CKAP2, POC1A, FBXO5, NUF2, RAD51C, UBE2C, CDCA7, SLC43A3, KIF20A, C5, TROAP, C21orf58, CENPQ, SAPCD2, ZNF85, RECQL4, FIRRM, KIFC1, FAAP24, NSD2, CDC25C, HAUS8, TICRR, RTN4R, GUCY1B1, RAD51, CKAP2L, KITLG, CEP55, NRM, PMP22, E2F1, RNF26, ZNF732, RAD18, MID1, BARD1, UBE2T, CENPF, ARHGAP11A, SLF1, TIPE1, C4orf46, LIG1, KIF11, TEX30, USP37, POLD3, MCM6, TTK, CHAF1B, PRIM1, EXPH5, SLC6A17, LRRCC1, UBR7, NEURL1B, POLE2, CHTF18, DSN1, GTSE1, H2AZ2, FANCM, BCL2, CDC6, ARHGAP33, MPHOSPH9, GINS2, CCNE2, DEPDC1, ZNF367, ZNF530, RHNO1, PCNA, CENPW, TLCD4, CNTRL, MYBL2, SGO1, TMPO, MCM8, TACC3, SPDL1, INCENP, TRAIP, DDX11, RACGAP1, CEP128, DUT, CENPN, LMNB2, CENPI, PLK1, DTL, ERFE, POGLUT3, C18orf54, FAM111B, ZNF519, DTYMK, RFC5, HELLS, H1-0, DBF4B, ILDR2, RUMY3, DNMT1, BIRC5, ZNF695, LRR1, GPSM2, TXNDC16, CCDC18, SLFN13, GAS1, CCNF, NCAPG2, ECT2, ARHGEF39, KIF18B, PBK, SMC4, PIF1, SGO2, C9orf40, RFC3, JADE1, SP4, NEK2, MYB, FOXM1, RFC2, C19orf33, KNSTRN, GGH, GRK6, MND1, KCNK5, ITPKA, CHAC1, CEP78, GAS2L3, FANCA, PSMC3IP, UBALD2, CDCA8, SEPTIN3, HIRIP3, PSRC1, CDC25A, RMI2, ZNF165, XRCC3, LEF1, MSH6, NCAPH, ESPL1, CDCA5, CDK2, POLD1, RUMY1, TCF19, EXO1, KIF24, DONSON, PHGDH, MTCL2, HJURP, RIBC2, CENPM, NUDT1, MTFR2, ARHGEF26, FANCD2, ESCO2, EYA1, PHF19, CCDC34, CIP2A, LBR, MMS22L, MELK, ORC1, ARNT2, KPNA2, GINS1, CEP135, CARHSP1, CEP152, CENPU, ARHGAP19, CCDC150, MCM4, CCDC15, AURKB, HROB, DCK, RUMY2, NUSAP1, NUP62CL, GINS4, CPAP, TEDC1, USP1, CDT1, DDIAS, SASS6, CDC7, SKA1, HASPIN, MDFIC, BRCA1, NEIL3, MYBL1, PAQR4, KIF23, CDC45, PCLAF, KIF18A, CCHCR1, TIPIN, FANCB, GJC1, MARCHF3, IQCC, DHFR, SMC2, ASPM, N4BP3, PRC1, HMGB3, PLK4, ORC6, C5orf34, ELAVL2, FAM161A, CDCA3, DOCK10
Column: JCB_202009147_TableS3.xlsx-CDK4_6-dependent_genes-Gene
Caption: led to the identification of 459 CDK4/6–dependent genes (Fig. S1, A and B; see **Table S3**)  lists CDK4/6 activity-dependent genes and their manually annotated function  Click here for additional data file

Genes (1719): SAC3D1, DCPS, ZDHHC24, VGLL4, ZNF367, VPS26C, PI4K2B, TAF1B, SFI1, NCAPG2, STARD7, C11orf24, RAB27A, EIF2S3, HDAC6, SRSF11, GMPS, SLC71A1, MECOM, AFG3L2, NCAPH2, NR3C1, THUMPD2, MAFF, ALDOA, ARK2N, SP3, PC, CITED2, POGZ, CALM2, LRR1, SPC25, LOC391322, AKAP11, DOK1, PIP4P1, GINS3, CNOT10, TOR1AIP1, ZNF770, UQCC2, SAYSD1, ARL5A, OTUD7B, ZNF445, DCAF1, LRP6, PDXP, NUCB2, ACOT9, ZC3H10, PSMC5, MAEA, NOP56, TMEM209, ACVR1, CNOT8, PPIG, CAB39L, MIS18BP1, AHCTF1, ZWILCH, MICU2, TPGS2, DSN1, LNP1, SLC38A1, BRI3BP, H2AZ2, ZBTB20, NHLRC3, ZBED5, MFAP1, BCL7B, ZNF18, ASH2L, YWHAE, FAM76B, MPHOSPH6, RAD54L, NDUFV2, SFXN2, C5orf34, RFC5, USP36, HNRNPUL1, RPLP2, HMCES, GLO1, MCFD2, ARID3B, PSMC3, SYCE2, TTC28, AKR1A1, LRBA, NCOA7, H3C7, RNASEH2C, EIF4B, MELK, MED17, OXSR1, GET1, MCM7, STAU1, THUMPD3, STON2, THOC1, SCAF1, DKC1, HNRNPK, LSM14A, MCM4, NAA50, PPP1R15B, FOXM1, SLF2, SMC1A, TMEM18, HLCS, RPLP1, IPO9, KIAA1586, NEMP1, RNASEH2A, PDF, SLC2A1, MEX3C, RCC1, SOCS7, ABCF1, MAST2, MAP3K5, CASP6, TAOK2, MTG1, PIGF, ZNF692, POLR1E, CENPV, SCYL3, RBM34, UBE2R2, LONP1, ABHD10, RFC2, E2F1, ZNF497, GMNN, ORC6, C22orf39, TRIM37, SFT2D2, CORO1C, STK35, ESYT1, KIF18A, CCDC7, HSPBAP1, DEK, ZYG11A, GGCT, NUP210, ETFBKMT, TSR1, ARL6IP6, MON1B, EXOSC3, SMPD1, MTHFD2, TCF19, RELL1, AGFG2, ATG10, CZIB, OSTM1, NSD2, NFYC, RAI1, IQCC, SETMAR, ARRB2, JADE2, FOXO3, RPS6KA3, PTK2B, PPP1R12C, MKI67, H2BC21, ZNF239, HNRNPAB, ZSWIM7, PPIF, H2BC17, TUT4, ZNF799, UGGT2, KIF2A, ZNF292, RIPK2, MUTYH, MED14, RBM10, BAG6, TM9SF3, UCHL3, U2SURP, DDX55, JADE1, STXBP5, FBXO5, UCHL5, NCAPD2, ACADM, C1orf74, PREX1, ACTMAP, CDKN2C, RAD23A, DYM, GABARAP, SRRM1, TNPO1, SOX6, DYNLT2B, PIGU, WDR6, CRY1, XPO1, SCAF11, DENND3, FNDC3A, BMPR1A, RRP7A, PNP, KHDC4, MPPE1, PPP1R10, ATG13, SIRT1, MAD2L1, EXOC5, R3HCC1L, TSFM, CCT8, H4C8, LSM8, RIT1, JPT2, ZFAND6, EEF1G, GGNBP2, TF, FEM1C, NDUFB1, RASSF1, CHRAC1, SNRPG, PARP2, ALKBH5, H2BC12, RSRC1, DHX15, MBD2, PGAP2, CARS1, AJUBA, RAD52, PIGW, DEPDC5, TMEM64, ZCCHC3, ATF7IP, UTP18, STRADA, SNX13, MRPL34, E2F2, YTHDF2, TMEM175, UNG, SMARCC1, MBNL1, SLC1A5, VOPP1, EBP, TPT1, SUV39H2, AP1S2, CBX5, ARPC1A, KLF10, LOC102724159, ELF1, CALU, PPM1G, NCOA2, RAB1B, NME6, PARN, PAFAH1B2, SFT2D3, ANKLE2, GATAD2A, EZH2, USP39, KIF15, NUFIP2, FANCC, SMURF2, SEC63, MRPL17, FBXO33, SUV39H1, RBM6, H2BC11, LLGL2, HAUS1, POLR2M, RAD54B, TRIM45, NPM1, SELENOH, KBTBD2, CCNL1, PRKCI, ASCC3, TMEM116, RUFY2, TOR3A, HSD17B4, PTPDC1, SPTAN1, ACVR1B, PABPC4, CTDSPL2, ACYP1, RCC2, LMNB1, NADK2, SIK2, ADSS2, HAUS5, ARHGEF2, TMPO, ACSL4, ECE1, WDR53, DNA2, PRR11, ASXL1, FOXRED2, TMEM106C, KIF23, LIG1, CHAF1B, PSIP1, COQ8A, WEE1, NR1D2, ACAD9, TMEM165, PRPF19, KLLN, MPC2, HPF1, PIGC, EXOSC9, TMEM107, SLC35F6, NOLC1, DNMT1, TUBGCP5, MLH1, PICALM, USP32, NUCLEOLIN, BAZ1B, CRCP, DDX46, TMEM109, SNRNP70, HSPA9, PDHA1, ZC3H14, KYAT1, ORAI1, SLC3A2, PDXDC1, DEPDC1B, MOV10, AFF1, FLVCR1, PCBD2, DUSP12, ITGB3BP, EMP2, HP1BP3, DIAPH1, SFXN5, HSPA8, AKIRIN2, DUSP14, CIAO2A, BRCA2, RBM39, UNK, MAZ, COMMD4, DNAJC11, SULT2B1, FKBP5, CYRIB, SYNCRIP, BRWD1, CNBP, CENPH, ZNF219, TRIB1, KMT2A, DENND1A, CDCA2, RIC8B, GALE, MYO18A, SPATS2, PPOX, USP1, EPC1, UBE2N, CASP7, NR2C1, DDX18, CEBPG, MND1, SNRPA1, GTF2H1, VTA1, CD2AP, CDKAL1, EIF4A2, FARSB, ZFP90, CCDC167, LNPEP, RPRD2, SGK3, SECISBP2, NFKBID, AP5S1, TMEM59, TZMP1, ILKAP, ACP1, DEGS1, ITPRID2, TMA16, RBBP7, DDX23, NFIB, MBTPS1, VIRMA, TRPM7, EIF2S1, VPS26A, ALDH4A1, CFL1, CHERP, RBM14-RBM4, PMS1, ZNF184, TMEM39B, UBE2D2, GINS1, WRAP73, CIB1, E2F7, ZNF83, MCM2, ZNF397, FOXN2, TRA2B, IRAK4, VAPB, CDCA7L, GON7, DDX39B, IGF2BP1, ALG10, E2F3, MSL2, HEATR1, TNPO2, PIGA, NUP58, PTGES3, RAC1, ABHD3, B2M, CBX3, PHF14, H4C1, ID3, HELLS, TUBB, LIN54, SQSTM1, NDE1, NOC3L, CDK1, PBK, DDB2, CELF1, HEXB, SMIM13, UBTF, TCAF1, RPSA, TUBB6, RANGRF, OSBPL8, CARHSP1, METTL25, POLA1, SMPD4, RGS2, MCIDAS, DCAF6, TRIR, SSX2IP, ZBTB25, EGR1, MAFG, FNTA, ZNF143, SNRPB, TMEM11, TIFA, ATP6V0B, PPP2R3C, PMVK, INKA2, LASP1, ARMC1, HNRNPA3, FIRRM, UBE2Q1, TNIK, BRD2, PALB2, OBI1, SERINC5, ATP2B1, BUB1B, CENPM, FAM24B, RPL22L1, LIMK2, STMN1, TIPIN, RNF227, NFIC, MSH5, CCDC34, HAUS4, ERLIN1, NFE2L2, PRDM10, RPRD1B, PPP1R3E, SPAG5, DCBLD2, GUSB, AGBL3, G3BP2, DNAJA3, TASOR2, ALMS1, DMXL1, ISOC1, AP4E1, PIR, DVL3, NENF, SFR1, ATF3, DYNC2I2, TATDN2, BLOC1S5, CDC7, NPC1, CRTAP, MTHFD1, YWHAQ, TCEA1, WDR4, SLC25A3, PRMT2IP, SRSF1, CXXC1, CDC25A, HJURP, HMGN2, ANAPC15, MICB, NPAT, SETD3, TMEM68, PPIB, CYSTM1, TTF1, MCM3, HINT1, MFSD11, SERF2, TRAPPC9, NFATC2IP, GADD45A, MGA, CTDSP1, BRPF1, ZNF180, RLIM, RCOR3, H4C9, CISD2, CENPU, NCOA5, RPS6KC1, PWWP3A, PCLAF, ACTR1B, LIN9, RP2, CNOT1, ANAPC1, KRAS, PWWP2A, DDX42, KLHDC2, GRPEL2, PPCDC, ACTN4, MAD2L1BP, PUM1, APOLD1, CDKN1A, SKP2, TGIF1, TMEM222, NEURL1B, METTL17, NFX1, TRIM44, NFATC3, MORF4L1, MYBL2, MCM9, BMP2K, CLTA, DESI2, CAND1, EIF5A, B3GALNT2, SLC25A24, COX17, BTAF1, ASF1B, SIK3, KIF24, SRPK1, DNAJC13, KANSL1, KIF1B, NAPEPLD, ACTR6, RARA, CLIP1, SDC4, SESN1, RANBP1, FH, RBFA, CLN6, GANAB, ZNF324B, SLC29A2, SHROOM1, VANGL1, RBPJ, RNF138, MPDU1, SPECC1, ZC3H6, DPY30, CLK2, CCNE1, PIM1, PAN2, MBLAC2, CHMP1B, KIFC1, CUL3, VAMP4, HNRNPF, GEMIN8, DCLRE1B, RPS6KA5, TBCD, MGME1, DDI2, POLH, UMPS, IDE, SPPL2A, SREK1, ZNF487, TEX2, SMC3, KLF11, PHF6, NUCKS1, C1orf35, FCHO2, LATS1, ELK4, GPD2, WDFY2, LARP4, CEP350, PDCL, ACTL6A, CDH24, DIPK2A, RBBP8, TYMS, LSM4, RPL10, TUBGCP3, CDK5RAP2, C6orf47, CYP46A1, CYB561A3, ZNF543, DIDO1, KIF18B, PRPS2, IFT25, RBBP4, CDCA7, NCAPD3, DUT, KPNB1, C2CD3, GCFC2, CD58, SF1, BRIX1, SPRED1, SH3GL1, KCTD2, WNK1, LEMD3, EIF2B5, MRPL48, GEMIN4, DNAJC1, MAP3K14, GPSM2, CLCC1, SRSF10, NR4A2, H3-3A, DTYMK, KLHL27, MRPS26, MYO19, PARS2, ZNF417, ILF3, H2BC26, ATR, DDX6, HADH, MDM2, UHRF1, STT3B, SP1, UBB, RPL39L, PPP1R7, ZFP91, CNOT6L, CENPI, SLC39A1, DENND4B, SPINDOC, SNX24, DDX19A, RNF187, ZBTB14, UBAP2, AIG1, MRPL16, WDR45, HSPD1, POLD3, PDE8A, TXLNA, PGBD2, TMEM158, RPL23A, GPR3, SNRPD1, TRMT2B, TMEM126B, CENPP, ZNF76, UBE2D3, ZNF672, FUS, CREBZF, LRP8, PTMA, RRM2, PRKCE, DNAJC9, KEAP1, LNPK, NVL, SUPT4H1, ERVK3-1, LRRCC1, FMC1, HCN3, ZNF451, CDK2, WWOX, TMBIM4, F11R, HASPIN, GABARAPL1, ZFP62, DCUN1D4, STK26, SPIN4, ATXN2, FBXO9, RNF8, ING3, POLR2H, GOLPH3, PLSCR1, HMGA1, RMDN1, TRIP11, DMTF1, SPICE1, PTAR1, SCAP, RMND1, UFL1, MAPDA, PCM1, DHX35, BRIP1, RPRD1A, BMF, NCAPH, PARD6B, KANTR, GTF2A1, MTA2, EFHB, SSR3, CCDC82, DDX21, IFT122, SCAND1, MMS22L, UBE2T, SGMS1, RUSC1, UPF3B, METTL21A, VARS2, ELF2, SNRNP40, PRMT3, RNF34, CHCHD3, PRKAA1, SHTN1, UPF3A, H2AZ1, TM2D3, ERMARD, TRIQK, ARF6, TMEM38B, RANGAP1, TRIM33, TTC23, CENPC, MRPL37, GART, ZC3HAV1, RNF169, CCDC14, POLR2A, SRSF7, ZNRF2, RLIG1, COPS3, MRE11, C2CD5, KLHL20, VKORC1, SHMT1, ASTE1, RNF145, AARS1, PDS5A, SIAH2, LDHA, TFRC, TDG, NFKBIZ, GBA1, SMARCA4, UHRF2, STAG2, BLTP3B, CHEK1, NTAQ1, MXI1, TXNDC16, TMX1, LAS1L, NSUN5, AUNIP, MAPK6, LSM2, CS, NOP58, MIS12, GCN1, EXOSC5, CSTF1, SRPRA, EPS15, AIRIM, SKIDA1, C6orf136, MEX3B, ANKRD17, SPART, COX8A, TNFAIP8, ATAD5, PRELID3A, NUDT21, HES1, DDX39A, RPS4X, TRIM13, TGOLN2, TCP11L1, SLC36A4, CEP97, MLEC, QNG1, DGCR8, SLC38A2, TRA2A, ZNF263, SLC6A6, JRKL, ANP32E, CLK1, DYRK3, RPAP3, RRM1, KATNAL1, ERI1, SMARCA5, CPOX, ATP6V1C1, GORAB, VIM, DHCR24, FANCB, MIS18A, KIF13B, PURG, ARPC5, PNPLA4, RALY, IVNS1ABP, KLF5, TEX9, PPP1CB, POLE2, ABCB10, DYNC1LI1, DCLRE1C, PPP1R37, POGLUT3, TPM3, RBL1, YARS1, HNRNPU, ATAD2, ELOVL5, TSLIG3B, SMAD2, SLC25A11, SUZ12, CD320, CCND3, TPR, CGGBP1, SRSF4, GUCD1, FNTB, PLK4, RPP21, METAP1D, WDR62, SPTY2D1, TRNAU1AP, APAF1, TCERG1, ID1, FTH1, STMP1, MRPL14, CBX1, SRSF6, AK2, MBOAT1, MYBL1, PHTF2, ZNF524, CFAP418, NR2F2, PSMG1, H4C3, CA13, COXFA4, PACC1, RTN4, NUF2, CEP295, GPANK1, LSR, AKAP1, DPY19L4, SCCPDH, MMAA, ANKRD36, ACBD5, MED18, ANLN, CXCL2, HAUS8, KIF4A, SKA2, ESR2, TMEM9, STIL, ZDHHC13, ZNF862, BORA, CRK, GK, PATL1, NUP85, DGKH, RAP1B, ZNF274, SIN3A, ZNF354B, MED10, ZNF473, HACD3, CNOT9, CDCA4, TAF12, QSER1, ETAA1, HNRNPH1, CDK19, RACGAP1, SREBF2, PDK1, MDM4, PKM, CEP120, KIF2C, YBEY, APEX2, NDUFAF6, TPP2, DCLRE1A, TDP2, SZRD1, FUNDC2, TADA2A, LRRFIP2, RNF4, FBXO42, UBXN2A, NEMP2, PPP2CA, MED26, CLASP2, NCAPG, PNRC2, EEF2K, SEC11A, TIAL1, KPNA3, MTR, TLCD1, MESD, CENPS-CORT, ATG7, UBXN4, PMM1, SLTM, BKGD, IER5, PHTF1, JTB, MATR3, FEN1, RFC4, TMCO6, CCP110, CENATAC, COMTD1, NMI, NANP, LRRC40, TNPO3, MCM8, ATP5MG, ANKRD37, GTF2H4, PKN3, BBIP1, GORASP2, XRCC1, SYNGR4, HSF2, FNBP4, ZWINT, ACTR3B, SUPT16H, SCNM1, YTHDC2, CCDC83, ALDH16A1, FAM168A, GSK3B, CREM, TTI1, ZCRB1, EMC9, CNP, CCM2, C5, APTX, USP4, MAD2L2, BRAT1, VPS35L, UBC, R3HDM2, SLC30A7, SOAT1, DDX3X, CEP78, RIF1, VDAC1, AGGF1, MRPL40, HNRNPR, NUDT15, POMK, PAICS, FAM161A, BROX, AP2S1, C12orf57, LRP12, EXO1, MPHOSPH9, TP53BP1, TMEM41B, NUTF2, KCTD3, USP48, PTK2, CD164, SETD9, ARPP19, DDX1, KMT5A, CTPS1, UCP2, PPT1, POLE4, TAGLN2, UBE2S, MIMS2, KLHL24, PFKM, RAB8A, NT5M, PANK1, SPRED2, SSRP1, PSMC3IP, PPP3R1, RNPS1, DYRK1A, FANCA, L2HGDH, TIMM8A, KLHL21, SDHAF3, KCNK5, DMTN, GPR180, SAP30, ACOT7, IMP3, CCAR1, MAGOHB, H6PD, FANCI, TDP1, IMPDH2, MED25, SMIM14, THRAP3, MSH6, PCBP1, TM2D1, UBA2, ZNF706, EXOSC2, BANF1, GABPB2, ISY1-RAB43, CAPZA1, C4orf33, SLC25A35, SPATA33, CDKN2AIP, DENND4A, CYP51A1, TAF5, SKA3, TUBA1B, SPAG9, SEH1L, COA7, SAE1, COP1, CAV1, ZBTB5, SORT1, RMND5B, EIF4EBP1, FANCL, KIF11, CAD, FZD5, YEATS4, USP42, ITGB1, TTC33, DGCR6L, CEP55, FAM117B, GABPB1, EFL1, SSBP2, MTHFS, TINF2, TMEM14B, GTF3C2, IST1, COX5A, TMEM14C, PHLPP1, ZNF584, UQCRFS1, SOD2, TERF1, PARK7, CAMK2N2, PRC1, WDR7, PHF3, CACYBP, METTL2A, KCNAB2, RSPH3, TBC1D15, RPL39, RFX3, EIF1B, MDC1, PPP5C, MINDY2, DOLK, CEP192, SET, PHF13, ZBTB35, HMGXB4, ESCO2, POU2F1, PA2G4, MRPL15, KANSL2, RNASEH2B, RFC3, PHF1, CPAP, GBE1, NUMA1, SMC5, PARP12, N4BP2, TASOR, THAP11, ZNF33A, DNAH14, CCNH, TBX3, PDIK1L, OXR1, DHRS13, LANCL2, LAGE3, TCAIM, IQGAP1, TMEM187, KDM6A, SOCS5, ENOPH1, TMEM263, CEP135, ARHGAP1, LUC7L2, VCPKMT, ARHGEF39, CHCHD2, ATXN2L, POT1, ABHD5, RMDN3, ANP32B, APEX1, THEM4, CKAP2, FBXO4, HNRNPLL, RFX2, EXOSC8, FBXL12, ADK, MRPL24, GPHN, AP4M1, DHX30, GOT1, KNTC1, UBAC1, SEMA4B, SCAPER, SERBP1, QTMAN, TM9SF1, SLC25A36, KCTD7, RPL31, POFUT4, POC1A, EIF3D, TBC1D5, ARHGAP19, PPM1D, HAUS2, CEP152, TMC5, UBE2V2, SEL1L3, PCNA, FANCE, HNRNPA0, ESYT2, CEP63, ZFP36L1, SSU72, NFIA, ZNF589, BFAR, STRN, NBEAL2, ANAPC11, EEIG2, ADAT1, HMGB2, KDM2A, CIZ1, SLC39A8, AUP1, SMC4, TIMELESS, SNRK, RTTN, AMD1, CCNE2, SLC5A3, TMEM214, CCNT2, POLA2, PEG10, CBX2, ANXA5, C7orf25, MACROD1, CYP20A1, CNOT11, APH1A, PSMA1, RHEB, MGST3, EIF3K, CCDC18, TRMT61B, NGLY1, CDKN2D, TIMM21, FBXL5, ATG5, RABIF, DHFR2, STYK1, CSTF2T, CLIC4, GFOD2, NABP2, MAML1, PSMA3, SLC22A4, HSPA4L, GOLIM4, EIF1, FAM111A, DNAJC10, IDI1, ZNF133, NFKBIA, LETM2, MACIR, GDI2, PRIM1, RASA2, NUP205, METTL13, ZNF84, NEK4, RAD51, SUGP2, HAT1, ATL3, MSH2, LDAF1, PTBP2, ICE2, GPBP1, EIF2S2, BCL7C, CENPF, FAHD2A, USP22, G6PC3, SNAP23, REEP3, XYLB, HLTF, LBR, TMEM170A, SLC25A19, BLMH, CANX, EPM2A, PTPMT1, EED, COG1, FAM220A, CEP44, ZNF644, MRPS27, ATAD3A, TAF3, ICE1, ANKRD13B, FCHSD2, PSAT1, COLGALT1, WDR33, NFKBIB, PBRM1, RPS16, ATAD3B, B3GALT4, SIVA1, GINS2, NUP155, GARRE1, AGA, ANXA2, PLPBP, SP4, ELOVL6, DHTKD1, MOCOS, IMMT, ENO1, MT2A, ZNF384, CCT5, PARP1, TSEN34, ST3GAL3, PDS5B, EIF1AX, WRNIP1, SERGEF, CYREN, RFC1, IFNGR2, POLE, MIER1, PYCR2, RAD51D, BLM, CCN1, MCM6, CASP8AP2, RAD9B, PPP2R5A, KRR1, TBC1D30, PLD1, ARID1A, VRK2, ANKRD11, E2F8, WAC, ODAD1, NELFA, MFN2, SMG9, NAP1L1, HNRNPH3, SDHC, YWHAZ, NUP42, SYPL1, JUND, WDR76, ZNF398, DSCC1, BUB3, MEIS2, PRDX1, BARD1, SND1, MAP3K3, HMGB1, DHCR7, PGAP1, SMS, RAD18, H2AC15, CDC6, ABHD11, TBP, HDAC2, CMPK1, REXO5, NKTR, CLSPN, EID1, CREG1, AHCY, PRMT6, ECPAS, PDE4DIP, RBM4, ACVR2B, COX20, ECI1, ZNF670, UTP23, CENPK, PPIA, HSPH1, KHDC1, ARHGAP35, PGRMC2, SNAPIN, TMEM37, TLE3, PUM2, CASP2, TAF11, CCNT1, NAP1L4, FTSJ1, OGG1, TMUB2, PSMG2, ZNF33B, TEX30, CFAP20, ZMAT1, LTN1, TBCB, OLA1, TTLL5, ST7, HNRNPD, PARP4, GTSE1, MYC, CRB1, NOM1, MGAT1, VPS45, SAFB, RIPK1, TIMM44, TFB1M, BTD, FIGNL1, SPEN, APPL1, FRMD8, TMEM97, WSB2, DHX9, SDHAF1, COQ2, OSGIN2, ARRDC3, PRDX4, NAB2, VHL, ZBTB37, SRSF3, TMCO4, EBAG9, TERF2, DDX5, EEF1AKMT1, CDC45, ZNF282, TOMM5, MIF, MCRIP1, LOC112694756, THAP6, PGK1, NDC80, OXCT1, NIPA2, ORC3, NBN, SETD4, LCORL, YWHAH, RAVER2, DCAKD, METTL2B, KLHL22, SLC25A28, CENPL, SNX12, RBMX, ASXL2, AATF, KNOP1, YOD1, RNF168, PPP4R3A, C21orf58, HMGN1, MUS81, ARHGAP39, TADA1, FAF1, KCMF1, XRN1, BRME1, TNFRSF10A, IPO7, CPEB3
Column: JCB_202009147_TableS4.xlsx-E2F1_targets-Genes_n_1867
Caption: targets (odds ratio = 15.6, P = 3.3 × 10−96; Fig. 1 E; see **Table S4**)  lists target genes of E2F1, FOXM1, and MYBL2 identified from an analysis of publicly available ChIP-Seq results (ENCODE)  Click here for additional data file

Genes (629): DBF4, ZC3H6, FAM110A, H4C5, CENPC, MYL12A, KRT8, SIPA1L1, GABARAP, PIAS1, NAPA, PKM, YY1AP1, ZBED11, SEMA4B, GTF3C5, MTF2, EEIG2, PARPBP, TSLIG3B, TAGLN2, TMEM260, OGT, ZFP36L1, RRP15, E2F3, CFAP43, TOP2A, MDM2, SP2, NUMA1, ECT2, RBM39, FZR1, TBL1X, H2AC11, PDK2, PRIM2, RWDD1, PPP6R1, HP1BP3, CNEP1R1, WWOX, JMJD1C, RDX, PHLDA1, NCOR2, RNF44, PSMA1, SMARCD2, NFATC4, BEND6, CENPU, DEPDC1B, RASSF3, YJU2B, KIF23, H3C1, STK17B, SACM1L, OXR1, FBXO5, TTC21B, NUP54, RBM47, EIF3B, DYRK1A, CDK2AP2, RFFL, AKIRIN2, EIF2D, SPRED2, PNRC2, SEMA4C, IGF2BP3, LIMA1, H4C3, METTL13, TRAF4, DDIT4, RARA, CDC25B, MNT, POLG, TUBB4B, NADK, CCDC88A, UBXN11, BRWD1, EXPH5, SRRT, RNFT2, H3C2, NUCKS1, ZNF850, ZBTB5, SS18, DSTYK, CKAP2L, IPO4, GPSM2, PNRC1, RPS12, NFKB2, ZMYND8, KRR1, TCF12, RGL2, COX8A, LNPEP, EFCAB11, DDX5, CDC20, ESPL1, KIF14, PHACTR4, TEPSIN, ATXN1L, ARL6IP1, MXD3, STX16, CKS1B, IER5, USP32, TMPO, CNIH4, TET3, CD164, PRR11, HNRNPR, PTTG1, HAUS8, GORASP2, ARRDC3, VIM, C21orf58, TXNIP, PIKFYVE, PHTF2, CLTC, RPS8, H2BC21, NFYB, P4HB, INTS5, CKS2, NABP2, HHIPL1, ZDHHC20, YJU2, KIF18B, DHX8, ADAT2, KIF15, SCLT1, DCLRE1B, TANK, NLK, ARID1A, LBR, LZTS2, RSRC1, BRD2, PIF1, UHRF2, SGO1, FNDC3B, UBC, CHEK2, MIDEAS, OSR2, RTKN2, ASPM, SACK1D, UCP2, BHLHE40, CEP192, COMMD2, KIF11, GAS2L1, DCLRE1C, FAM222A, HEXIM1, EEF1D, CDKN2C, NRAS, GPR3, CDK5RAP2, UBE2T, TMEM242, H3-3B, MDC1, NUSAP1, HNRNPUL1, GLCCI1, ING3, H1-2, TK1, PLEKHH3, KIF18A, ZSCAN9, ZC3H10, CDK1, ZNF219, TCERG1, ZNF76, CLPB, TLNRD1, TIMM9, SPAG5, KMT5A, EIF3F, CCDC13, KATNB1, FAM53C, CEP152, PSMD3, ATXN1, DRAP1, PTMS, CAPS2, HCCS, ZNF24, UNK, STAG1, CENPE, MCM4, H2BC17, MRPL3, GIN1, HSPA13, NDE1, ZCCHC3, DUSP2, GABPB1, INO80C, KIFC1, C2CD5, NDUFS7, DNAJB4, DPP9, ANKRD28, RARG, BIRC5, UBE2S, MAGI1, TTF2, KPNA2, XXYLT1, NPLOC4, DPY19L4, WDR62, WDR81, GAS2L3, USP3, PHF19, ILF2, SKA3, CCNF, RACGAP1, PIMREG, H3C8, LRATD2, PUS10, BUB1, RRM2, WBP1, JUP, CFAP54, ZNF367, MED23, WNK1, PABIR2, SLC60A2, ZBTB7B, NUF2, TMEM205, CITED2, CNOT6, TMEM94, MARCKS, FOS, CIP2A, ODF2, BFSP1, IP6K2, ELK4, SNRNP200, ZBTB45, MTMR14, VIPR1, MEF2D, GPANK1, SMS, CEP89, CCNI, CYREN, EIF4E, RBBP5, NCAPH, FZD2, SGO2, HNRNPK, NFKBIA, ENC1, ZNF688, ASH2L, TMBIM6, TUBB, TTK, H4C1, RBL1, H4C2, KLF6, HJURP, AURKB, MAPK6, TCTN3, H4C8, QSER1, USP13, SF3A3, ITGB3BP, SNIP1, RBSN, INTS14, ACTR3, DUSP10, SMC3, NDC80, GEN1, CNOT1, ID3, PAK4, ARF6, ATL2, IFT56, LMNB1, MCL1, LOC112694756, TNPO1, XPO1, CENPF, INSIG1, COL1A1, RPN2, RFX7, ADNP, NUDT6, NFIA, ATAD2, TAF15, USP1, HNRNPA2B1, CCNC, CDCA3, CDCA8, DKC1, MAD2L1BP, MAML3, MAFB, HMGB2, KIF4A, TARDBP, TMEM9, BMAL1, ZNF689, ZFP62, DRG2, GABPB2, RRBP1, TPX2, TACC3, CEP70, NFE2L2, AP3S2, H1-4, H2AX, PIM1, EIF4A2, KBTBD4, REXO4, CHAMP1, E2F8, PDE8A, CDC25C, LGALS1, KNSTRN, LRPPRC, ZCCHC8, JUND, HASPIN, GTSE1, BPNT1, PFDN4, SEMA3C, SSBP2, CCNA2, SMAD3, TEDC1, PPP2R5C, AKAP11, HAGH, MIS18BP1, PPM1B, TMEM245, HES1, DDX23, ZCCHC4, GGA1, MAZ, FLCN, LNP1, ARMC1, RBM17, C2orf69, STAT1, PFKM, NCAPD2, MDM4, ZNF785, RFC3, SKIL, CDKN2D, CYP20A1, RNF26, TMA16, YBEY, GBA1, CTDSP2, WDR74, ATF4, DEPDC1, YTHDF2, E2F6, USP30, PIM3, HIVEP1, LRRFIP2, CENPL, H2AZ2, HSP90B1, FOXN2, SF3B3, CCNB2, FOXK2, H2BC15, MGME1, ATF7IP, CDKN3, NDUFA2, SRSF5, OTUD7B, EZH2, CKAP5, JADE1, CALM2, MEMO1, STT3B, BAZ2B, CMC2, H4C4, FRA10AC1, APOLD1, NEK2, CDCA2, BAZ2A, ITPRIP, DNAH2, VANGL1, PDE4A, GEM, HMGB3, STK35, MGRN1, SAPCD2, TCF3, DNM2, COPS4, SRSF1, E2F7, KIF20A, BORA, TDP1, GADD45G, ANLN, CENPA, HYLS1, FAM133B, SUN2, INTS10, INCENP, CLDN14, RPF1, SRF, ASXL1, NAV2, RHEB, BABAM1, DLGAP5, SREK1, POFUT3, G2E3, KBTBD2, LRP6, RFWD3, CIT, IRF2BPL, DNAJB2, VIRMA, SEPHS1, ATAD3A, DHRS3, LUC7L2, RGS3, LMO7, WDR31, FBXO34, CCNG2, KLLN, MYBL1, RBM28, ZFAND6, SGPL1, HMMR, TIPE1, LSM5, ARHGEF39, ZWINT, SPC25, OPA1, KIF2C, ARID2, UTP3, KIF20B, H2BC11, NCAPG, SLC39A3, ARL4A, HMGN2, TROAP, PNN, BTBD10, SMC4, GSK3B, PRR14, RCCD1, ZNF165, REEP4, KPNB1, TGIF1, RAB8A, PRPF18, RTTN, EEF1A1, HDGF, POU2F1, PLEKHG2, CCNB3, KDSR, CFLAR, PCBD2, WEE1, ARHGEF12, SLC9A1, PPP1R10, ACTB, CTNNB1, CEP55, CNTRL, VPS26C, DCAF7, CBX4, MAPK1IP1L, MKI67, DAXX, UHRF1, DTYMK, NEIL3, PLK1, UBALD2, TICRR, TUBA1C, KIF24, ADAMTSL5, MTFR2, NET1, RAB13, GRK6, PBK, ANKRD13D, DIAPH3, ANP32E, TNFRSF12A, ATF6, NEURL1B, STIL, NUP35, MATR3, BUB1B, NMBR, JPT1, KIF22, UBE2C, C6orf62, TAF5, RFX1, MAN2C1, ATR, CEP120, SMIM14, PRC1, CDK19, SFPQ, PTGR3, JARID2, CKAP2, PTMA, TTC9C, PIK3R3, RAD21, ID1, DNAJB14, BNIP1, ZNF687, COMTD1, SLC7A11, CDKN1B, CCNB1
Column: JCB_202009147_TableS4.xlsx-FOXM1_targets-Genes_n_696

Genes (479): LCORL, IER5, TFB1M, CEP44, KLF6, PSPC1, H4C3, SLC39A9, PIAS1, ITGB3BP, NEURL1B, TICRR, POLQ, RBMX, TOP2A, ADSS2, CNTRL, ATP5F1B, KPNA2, COX8A, HSD17B11, STOM, WEE1, KNL1, DBF4B, MTMR12, HMGB2, ZFP91, HACL2, YEATS4, ZNF280C, C21orf58, RFWD3, RFC3, HP1BP3, TNPO3, METTL13, PPM1B, PRPSAP1, EIF3F, EZH2, STIL, MAPRE2, NCAPH, PRRC2A, HASPIN, CCDC88A, EIF4E, B4GALT4, RAP2B, ANKRD28, CEP192, ARFGEF2, ESPL1, GMNN, CENPU, HNRNPUL1, PLK1, ILF2, MGME1, KIF23, DCAF7, SPA17, DBF4, CCNB1, INTS12, SRRT, USP15, SPIN4, NCAPD2, KLHL20, SLAIN2, CEP350, TOM1, PPP1R10, SRSF11, NCAPG2, H4C11, HMGN3, H1-5, CDC25C, TRIM24, MDM2, THOC1, ZMYM1, DLGAP5, PARPBP, TROAP, MSL2, CAND1, SNRPC, MED7, ZSCAN31, JADE1, DNAJB4, KIF11, UBAP2, DHX8, DHFR2, GIN1, ARHGEF39, HIPK3, FNDC3A, GPSM2, CEBPZOS, ZNF850, CENPO, CACYBP, HMGN2, TTC21B, SF3B3, MFSD11, LDLR, ZNF165, PNPT1, SMC3, BRIP1, NDC80, AURKA, NCOA7, ATL2, HYLS1, CALM2, LBR, ZCCHC8, NFYC, PBK, TSLIG3B, JPT1, AIMP2, DCLRE1C, ADAT2, MTRF1L, CDC14B, CDKN2D, H4C8, SAC3D1, UBALD2, PPM1G, H2BC15, LNP1, SRSF3, IQGAP3, PSRC1, DCAF11, E2F7, ZKSCAN8, ARID2, CCNC, CMC2, IL1R1, MIS18BP1, HMGB1, GBA1, CDKN2C, TDP1, TFPI, TPX2, SEC22B, AFF1, DZIP3, E2F8, PCBD2, TTK, TOMM20, CEP120, ZNF268, CARD8, PHF7, KIF2C, PCGF5, CDCA3, SEPHS2, H2BC17, H2AC14, MCCC2, TUBA1C, CEP70, G2E3, NCAPG, XPO1, CDK1, FUBP1, CCDC18, RACGAP1, BTF3, PLGRKT, H4C5, TACC3, H4C12, NDE1, TAF5, NUSAP1, TIMM9, NUP35, FOXP1, TBC1D31, HNRNPA2B1, ELF2, ZKSCAN5, FUS, RBM14-RBM4, DNAJC2, RRM2, GAB2, POLR2M, RAPGEF1, NUF2, KAT7, RAD51C, AGBL5, HINT3, SYBU, C2orf69, EEF1AKMT2, COPS7A, MXD3, MEPCE, ARMC1, EXD1, NUMA1, SPC24, SLMAP, ZBED11, ATF6, PTGES3, CBX5, CCNA2, MPHOSPH9, QSER1, H2BC21, KIF22, KMT5A, H2AZ1, ECHDC1, TMEM263, CKS2, SUV39H1, SLX4IP, FBXO5, SMG8, AURKB, PSMD14, CENPC, PRC1, FAM76B, HJURP, RAPGEF6, TIMM10, ZNF24, DTYMK, POU2F1, MAZ, ACOT13, KRR1, UQCRC2, KCTD20, PSMC2, CCNG1, FANCM, CEP295, ATF2, TCERG1, PPP2R5C, GDPD4, KIF15, TOR1AIP2, RTKN2, DDX39A, HAUS8, KDM3A, NUCKS1, HMMR, TMPO, WNK1, CTNND1, PGRMC2, SLC39A10, H4C4, ZNF350, ECT2, KIF18A, NMBR, HNRNPLL, NEIL3, CUL3, ELP3, ARLN, BNIP3L, TMEM267, DCT, POLH, BUB3, MORF4L2, REXO5, C1orf105, UBP1, H3C4, UBE2C, BORA, DPP9, H2BC5, PHACTR4, FARSB, ASH2L, UGP2, SRSF10, H1-2, MBNL1, H3C2, TMEM245, GTPBP10, CLTC, RCCD1, EMC9, CMSS1, IFIT3, RHOT1, RNF26, CDKN3, CIT, TMA16, RHEB, TMT1A, ARID3B, PCM1, DEPDC1, H2AC16, LUC7L2, PPP1R1C, GEMIN2, H2BC11, CDK19, CENPE, NFE2L2, KIF20B, TTC32, GAS2L3, CREM, DCAKD, AKAP11, MDM4, PNRC2, CFAP418, DEPDC1B, APOLD1, PRDM10, ASPM, THOC2, ARF6, ZNF689, PUS10, PTTG1, ARL6IP1, COX20, LARP4, CDC20, EPB41L2, RANGAP1, UBE2D2, HADHA, ZRANB3, DCP2, MKI67, TBC1D15, KIFC1, TMBIM6, SGO2, STT3B, CDCA2, UBE2T, H2AC13, RBSN, CDC73, ZNF221, SMPD4, ZC3HC1, KIF2A, CENPA, TUBA1B, CFLAR, FZR1, UBE2S, CKAP2, NADK2, AKIRIN2, MFAP1, CDC27, ANP32E, H2AZ2, PCF11, KIF20A, CENPL, EPS15, CCNB2, TMEM140, GDI2, RAD9B, CKAP5, SPC25, LMNB1, MRPL1, PIF1, CDCA4, SPDL1, WDR62, KIF4A, SLC33A1, WDR36, CENPW, HPS4, HINT1, FAABTP, ATF7IP2, ANLN, COX17, RBM45, ATAD5, NFIA, ATAD2, ATF7IP, GTF2A1, H4C2, NUP205, H2AX, DDX21, GTSE1, H3C7, LSM5, SFPQ, CYB5B, CDK5RAP2, RBBP5, BIRC2, HNRNPR, COPS4, CSTF2T, BUB1, SREK1, TMBIM4, SMC4, SKA3, CHEK2, SACK1D, RPL23, DSE, SMC2, H2AC15, CDCA8, BUB1B, USP1, CHD2, ATR, ZSCAN12, USP32, CCNG2, RPS7, CENPF, RAD50, PTCD3, ANG, COX7A2, SPAG5, CKAP2L, SRSF1, TXLNA, PAN2, PUM3, SDAD1, BIRC5, SH3GL1, KNSTRN, NIF3L1, CRADD, PGAP1, KIF18B, INCENP, SLC7A11, PLK4
Column: JCB_202009147_TableS4.xlsx-MYBL2_targets-Genes_n_532

Paper: PMC8160578
